Paper: PMC13684657
Source: Rummagene, which extracts columns of genes from supplementary tables. Genes are given as human symbols even where the study used another organism, and not in the table's order.

Column: media-4.xlsx-Table_S3-Overlapping_Gene
Genes (7): CLSTN3, PHLDB2, SLC10A6, LRIT3, PALMD, GPC5, HECTD4

Column: media-5.xlsx-Table_S4-Gene
Genes (258): ENPP5, LRRC72, PARP11, ZNF512, ACSM3, BTBD16, ACSBG2, GPC2, APMAP, ZFHX4, USP38, BCAN, MAGEA4, ADGRA1, MEX3C, TBR1, SEC14L3, TTC24, CA7, KLF13, CCDC122, TMEM132C, TUT4, SMCHD1, VWA8, SHROOM2, CRMP1, SEMA3C, RAB3C, STXBP5L, CEP57L1, ZSCAN5B, ADAM9, ASXL1, PLEKHM3, OXCT1, PTPRZ1, GNGT2, KLHDC8A, COL9A1, AMER3, ADGRF5, OSBPL9, BNC2, GEMIN6, TTLL6, CIC, PFKP, TLL2, KCNT2, PRR11, IKZF3, JAKMIP2, SLC6A19, PGGT1B, LAMC2, ABI2, MEGF10, KLHL22, NOTCH2, DOCK2, CRYBG2, ZFHX3, LAYN, TBC1D1, DNAH5, CTIF, CDH6, CCER1, CGN, NFE2L3, PAMR1, DMRT2, PCSK5, TSPAN4, HARS2, EPG5, LAMC1, NLRP8, TMEFF2, ADGRL4, FBXW4, ATL3, SH3PXD2B, PRRC2A, RIN1, MINAR1, BAHD1, MYO5B, SYNE3, EVPL, PRC1, ABTB3, TMEM108, DCTN6, MTERF2, TAF6L, SFN, NPAS3, RELN, APOL6, CMYA5, TP53, PPL, PIWIL1, PHIP, GBP7, RTL4, PPP4R4, MAN2A2, ABCC10, OR5D13, SETD5, CAMSAP2, GPRASP1, ERV3-1, UMOD, SPEG, ANXA11, GRK3, LVRN, DBX2, ELAC2, PRSS50, C1QA, FAT2, SIGLEC6, CCDC187, MUC4, PENK, COL5A1, PMM1, USP28, DLG2, EMILIN2, MRC1, CDC42BPG, TAFAZZIN, ERAP1, SGIP1, BICRAL, SOST, IL17RD, COX7B2, TPR, TTC28, FDXR, CARNS1, FOXP1, OTOG, CNTLN, IPO9, PRR14L, RCN1, ROCK2, REPS2, ANKIB1, ZNF197, PLK4, CLN6, SPICE1, NCDN, OCSTAMP, LRPAP1, KAT6A, CDHR3, ZNF707, TET2, ANO8, SLC5A8, ADGRV1, MAGEA11, USP11, RNF145, RBL1, CFAP74, ZNF722, SIGLEC8, CCDC137, KIRREL2, LRRIQ1, FAM13A, SCUBE3, AP1AR, PNMA8B, CDC42BPA, MYO1H, AKAP6, SPATA31H1, TINAG, FER1L5, PCDHA7, ATP8A1, NOL6, CHRNA3, CHI3L2, SLC9A2, WBP11, HELZ, ASB5, TMCO4, PRIMA1, LARGE2, SND1, BLTP1, LIMK1, FAT1, BANK1, CBY2, PITRM1, ZIK1, URB1, B4GALT3, DNAAF5, TSPAN6, SCN2A, SULF1, DDX43, MINDY4, RTL1, FRS2, NOTCH1, PSKH2, KRCC1, DGKI, LIMA1, HARS1, SPART, CHEK1, CCDC88A, ARHGAP18, WDR72, CPT2, CSMD1, MAGEC1, SRCAP, MYO5A, TRMT6, LARP4B, MMP16, GPATCH1, MRPS25, UBOX5, AKAP13, ITGA2, MRPS5, NOVA1, PPM1D, RDH5, CAP2, COL24A1, C6, KIF24, ZNF800, PAPPA2, MED14, CPNE5, EPHB1

Column: media-5.xlsx-Table_S4-Gene_id
Genes (258): CAMSAP2, ZFHX4, KRCC1, RELN, DMRT2, CBY2, ZNF800, DLG2, COL24A1, CHI3L2, CDH6, MMP16, SRCAP, MAGEA4, PAPPA2, LAYN, BTBD16, SEC14L3, PHIP, COL5A1, DNAAF5, TAF6L, ADAM9, OTOG, EPHB1, DCTN6, AKAP13, ANO8, LIMA1, PPL, SIGLEC8, CCDC122, OXCT1, ABTB3, CA7, COX7B2, CLN6, USP28, TP53, SH3PXD2B, ATL3, CARNS1, RNF145, TRMT6, CSMD1, IKZF3, UMOD, TUT4, GRK3, KLHL22, RIN1, RTL1, CIC, ZNF512, LIMK1, BCAN, MEGF10, SMCHD1, NOL6, APMAP, ATP8A1, SETD5, PITRM1, CPT2, DGKI, ERAP1, BLTP1, ARHGAP18, STXBP5L, ADGRF5, CFAP74, PSKH2, PRR11, ERV3-1, RDH5, MAGEA11, PRIMA1, MUC4, PENK, RTL4, ZFHX3, SEMA3C, NOTCH2, SPART, CPNE5, SLC9A2, CNTLN, UBOX5, LVRN, SCN2A, TLL2, CCER1, CEP57L1, CCDC187, DBX2, CGN, TINAG, TSPAN6, MYO5B, LRRIQ1, USP11, BAHD1, DOCK2, MRPS25, CRYBG2, AP1AR, EPG5, TET2, ABCC10, TTC24, PGGT1B, CDC42BPA, CAP2, PRRC2A, FBXW4, CMYA5, ANKIB1, FAM13A, C6, LARP4B, ABI2, ASXL1, MYO1H, WDR72, GPRASP1, USP38, BANK1, TMEM108, MRC1, NCDN, NPAS3, OSBPL9, PCSK5, EMILIN2, SFN, LAMC2, ASB5, ENPP5, NOVA1, SPICE1, AKAP6, OR5D13, FRS2, FAT2, RCN1, IPO9, SND1, TBR1, CHRNA3, LRPAP1, C1QA, TTC28, PRC1, HARS2, OCSTAMP, ACSM3, TTLL6, REPS2, BICRAL, TMCO4, LAMC1, SCUBE3, EVPL, KLF13, CDHR3, ADGRV1, DNAH5, IL17RD, GNGT2, JAKMIP2, PCDHA7, PLEKHM3, URB1, AMER3, SGIP1, RBL1, SYNE3, SPEG, MED14, MUC19, PIWIL1, SIGLEC6, LRRC72, SPATA31H1, MINAR1, PLK4, GEMIN6, ADGRL4, PRSS50, MINDY4, KAT6A, CTIF, HELZ, TBC1D1, TAFAZZIN, ACSBG2, VWA8, CRMP1, CHEK1, KLHDC8A, ZNF722, GPC2, PTPRZ1, MAN2A2, BNC2, B4GALT3, ROCK2, SLC5A8, PPP4R4, SLC6A19, CCDC88A, PPM1D, ANXA11, CCDC137, PRR14L, MYO5A, ZIK1, TPR, GBP7, ADGRA1, ZSCAN5B, MRPS5, LARGE2, MAGEC1, DDX43, GPATCH1, PARP11, FAT1, ITGA2, COL9A1, NLRP8, SULF1, KIRREL2, TMEM132C, MTERF2, PNMA8B, APOL6, ZNF707, RAB3C, FER1L5, SOST, PMM1, NOTCH1, KIF24, PAMR1, HARS1, PFKP, ELAC2, SHROOM2, WBP11, NFE2L3, TSPAN4, MEX3C, FOXP1, FDXR, TMEFF2, KCNT2, CDC42BPG

Column: media-6.xlsx-Table_S5-Predicted_Affected_Gene
Genes (970): CYP2W1, DISP3, TRIP4, TVP23C-CDRT4, USH1C, LCTL, RAB21, BRI3BP, TRHDE, IMPDH1, ITGA1, SYT7, TNPO3, RPGRIP1L, TRIM71, SLC9A2, RNPEPL1, GLIS1, VPS13B, TMEM214, STYXL1, SEMA6B, NWD2, CD2BP2, FUOM, D2HGDH, GOLGA5, PLCB2, FAM149B1, CSMD2, VAV3, PAK5, NID2, CNGB1, PIEZO2, PARS2, RYR2, MYL4, MED16, ISCU, CLCN6, TRAP1, NUP210L, ANGEL2, FAM156A, DOCK4, FOXN2, ZNF48, OXCT1, ZNF394, TTN, SSX2IP, TRRAP, PRAP1, FHOD3, IGFBP5, FDXR, SLIT2, CD163, CENPT, SCLY, GTPBP1, FRMD3, ARMC3, ERP44, RHOQ, ARHGAP45, CAPN11, CPTP, COL6A1, TMPRSS6, MED8, NPAS3, IL22, ABAT, DNAAF4, PCYOX1L, STXBP5L, JCHAIN, BKGD, PIGC, SASS6, DSCAML1, ATP4B, ABCA13, TMA16, ZNHIT3, ZFHX3, CIZ1, VPS33A, OR4D6, IBSP, MAP3K14, ITGB5, CLIC3, PZP, COX7B2, PTPRN, ANO10, CARMIL1, SORCS1, CLMP, KCNJ13, CLN8, TMEM229B, SPDYE4, PWWP3A, LUZP2, PKHD1L1, HMGN5, PIP5K1C, IQCF5, TUBGCP4, EEF2, TICRR, ZNF529, CDC40, MYL9, SPG21, HIVEP2, ACBD4, HECTD4, EP300, KYAT1, OLFML2B, ADARB2, RAPGEF1, PACS2, HPN, OR10AD1, MRI1, SLC13A1, STAG2, COL5A2, SKA3, SLC23A2, KIF6, DMAC2L, UTP11, DMWD, COL3A1, CYTL1, TMEM121, GOPC, SPHKAP, ANKRD6, SMR3A, ECD, AKAP6, YJU2, SH3RF3, ROBO2, DEPDC5, DNM2, C8orf34, C19orf25, ZCCHC12, TFB1M, POU3F2, NOTCH2, HGD, DIAPH3, RAB24, NFRKB, CDIPT, SLC25A31, MANBAL, KAT2A, MPEG1, INKA1, ATP13A3, TRPM3, HCFC1, ZNF324, MAGIX, TIMM10B, NBAS, PSMD8, DALRD3, LAMC2, SEC23A, MRPL20, HLA-DMA, FSTL1, PFKL, FSTL5, JAM2, ZNF518A, HRG, ALX4, AAMP, PAPSS2, LGALS14, ZNF511-PRAP1, USP24, IGSF9B, CNGB3, SLC15A2, PRDM5, COL9A1, FAM20B, USP53, ITGA2, USP20, VPS54, CANT1, MYO15B, SRC, RPS19, WDR1, ADPRS, NIBAN3, TXNRD2, CEACAM3, PALLD, ANKRD49, HARS1, ZNF229, ENPP3, DUOX2, NCOR1, RCHY1, PSMG4, APOC1, ARHGEF18, GLYATL3, BAP1, SIGLEC15, IL27RA, DAGLB, CRISP1, MRPL27, RPLP0, SLC9A1, PDLIM5, FBXL17, ZNF335, SLC14A2, RAB6A, SLC5A8, PRDX3, APOBEC3C, ZNF275, SF3A3, COG6, AFF3, FLT1, DENND6B, MYH7, ABCA5, TOM1L1, MEP1B, LMNA, C8A, MOSMO, PTPN14, HBG2, TBCD, TM9SF4, ANHX, SC5D, ABCA6, PSME2, ITGAD, TTC21A, GOLT1B, PDE6D, SMIM1, ANKRD16, CEP85, CD63, COL22A1, AVPR1A, DHRS1, ATP6V0D2, PFKP, KRT73, TBC1D24, CUL4A, SEC14L1, FIRRM, AP2A1, PLAAT5, IQCE, PSTPIP2, TCF25, NOTCH1, UBXN7, KIF5A, NRXN3, KDM4C, FZD3, GPC5, KCND2, CNBP, TRIM34, MT1F, DOK5, ABCA8, ADIPOR2, MUC5B, MTF1, PRKAG1, SPSB4, FBXO3, EFEMP2, PHF20L1, ATP2B2, EEF1D, CAMTA1, UBE2K, MSH5, CNTN5, MTSS2, ARSK, RPSA, ART5, FER1L5, WDR5B, FBXW4, SIGLEC8, HACD2, DIRAS2, SPI1, GBF1, FAT1, MTFR1, SPECC1, BCAR3, GTPBP10, COA4, TRPS1, ZDHHC2, SEPSECS, ACAD9, PRKCSH, CTNNA3, ZNF160, CADPS2, TBR1, TRAPPC6A, FLRT2, HDDC3, CARNMT1, TGM1, GLDN, LOXHD1, DPY19L3, ACSS2, DYNC2I1, MCTP1, SLC4A1, MRPL4, PLEKHA3, SLC6A3, GPATCH8, SLCO1B3, ARHGAP28, ADGRL4, TBCEL, KLRG2, FRAS1, COASY, KMT2E, WBP1L, LRAT, ARL13B, TRAPPC9, ADAMDEC1, SYAP1, LIMA1, SGPL1, NOL12, NEB, CORT, KAT8, CDC50A, ARHGAP6, SLC25A43, SEC14L4, CD81, SLIT3, PPP1R2, EPHA8, INPP5A, RTCA, CARNS1, MYL7, PHF6, LDLR, LIPG, NT5DC3, SULT4A1, CA5B, SAMTOR, PSMB8, SLC9C2, HMGCLL1, LIMK1, TRPM5, TRPM8, GAS2L1, CFLAR, ZP4, CIT, COPB2, TMEM33, RFX4, SRGAP1, FBXO10, FAM32A, GMPR2, DCAF4, THSD7B, NIPSNAP3A, PHKA1, GLB1L, BRCC3, KLHL4, ARMC12, TNS1, TXNDC11, EIF2AK3, HIF3A, RNF181, NDUFB7, IFT80, SAMD4A, THOC5, RBM26, PER3, PIWIL1, GGCT, OSBPL6, IK, HEPH, IFT56, THOP1, USP35, ZNF251, ZNF682, UTRN, PPP1R7, DIP2A, RAB3C, AMPD2, DOK6, NBEA, SNX31, ALOX5, PRDM10, BCL2L2, TLCD3B, DLGAP5, SLC6A13, F2, TMEM40, NBEAL2, OTOG, ADGRA1, MYH14, MVB12A, DYSF, PDE4A, ERICH1, CALCB, ROCK2, GMNN, MTARC1, MRGPRX1, HDGFL2, SLC75A1, LOC112694756, PFDN6, CPQ, EMG1, TMEM178B, TMCO1, EAF1, DNMT3A, SQSTM1, POFUT2, REC114, EME1, LVRN, PLCB1, TMEM234, STK11, SYNDIG1L, SH3BP5, B3GALT6, FBXL8, DACH1, DDX10, RPH3A, GTF2H3, PAG1, PLBD2, TXNIP, PTPRQ, NUCB2, HMBS, ASAP1, RTEL1, MARK2, ABHD5, BBOX1, ELAPOR1, RSPH1, KCNMA1, CORIN, PTPRG, SH3GLB2, SLCO1B3-SLCO1B7, FHL1, CPS1, CD5L, DUSP19, TMEM168, RPAP2, CBL, STRN, TBC1D14, MRPS31, GALNTL6, HINFP, KCNQ3, KCTD6, RAD23A, HIVEP1, PMPCB, AMBRA1, WSB1, UQCR10, MAP4K5, TNNI3K, CARD9, ZNF546, PDF, DHX30, NUP107, TNFSF14, CSGALNACT1, ARMCX6, OTOR, MCM7, MTA1, DNAJC7, REXO1, SGIP1, PSMA6, SIRAL1, PDIA5, NHEJ1, YLPM1, ASB6, POLL, USP48, DCUN1D4, ZPBP2, RNF157, HSP90AA1, CYP2E1, RTF2, BMP1, CST3, MAP1S, PIBF1, NAA15, MFSD12, ZC3H11D, SAA2-SAA4, WBP11, SLC37A1, ITGAL, MLPH, GTF2A2, UBE2G2, STRIP2, ANK2, P4HA2, SPEG, RBMS3, DHX38, DSEL, SCYL3, RPE65, HHIPL2, SEC61G, ACSM6, CSTF2, CTNNA2, CLDN10, USP3, URM1, PHLDA3, MAP3K5, SEC22C, FAM151A, CCT7, SLC6A7, CIMIP2B, MGAT5B, CCDC186, LRRC53, SMARCA2, BRD9, ITFG2, TAC1, YWHAG, ZNF577, CCDC88B, SMARCA1, TSG101, SCMH1, PRAF2, CUL2, SHROOM2, CSAD, MYOM2, ARID1A, KSR2, GRM6, ERGIC3, REXO5, TMF1, ALPL, CTNNBL1, MED12, KDM2B, POLR2H, NTAN1, TBC1D5, PDGFRB, LYPD3, TMIGD1, CFAP54, FABP7, IL17RA, CPM, ACOT4, DHCR7, ADCK2, GAB4, MYO19, DYNLL1, DMD, PTP4A1, MFNG, MATK, NEGR1, DZIP1, ZNF618, KLHL13, NDUFAF3, MINDY4, LDLRAD4, GASK1A, F8, ROBO3, GRIN3A, NTM, SCG3, ZNRF3, LYPD6B, CAMK4, PAK1, PKHD1, PABPC4, OXR1, FPGT-TNNI3K, GTF3C3, PER1, SLC35C1, UBE3C, RXFP1, LRRC74B, MACROD2, KDM7A, CDC27, IHH, SLFN13, GSTCD, LONP2, SRSF3, GALNT13, ACBD6, ICAM5, LRRK1, RUBCNL, SLFN12, COL9A3, SENP8, CETN1, EIF1, SPINT4, HHIPL1, RETSAT, DIP2C, KIAA1614, SNX11, NT5DC2, SLC4A3, KMT2C, CRTAP, CDH12, SLC12A3, CIRBP, HPS5, CHIA, COQ8A, FBXO38, ITGB4, DNM3, THEM4, RPS27, PON2, ABTB3, PINK1, NLGN4X, SCTR, TAP2, TBP, NMNAT1, NBEAL1, ANKRD23, GREB1, ATG9A, IGF2BP2, DNMT1, HIBADH, ADGRD2, SP100, TANC2, SNRPA, GSTZ1, MYEF2, PAAF1, DERL1, PLXNA2, APOL6, PLPP4, NKRF, CCDC141, COLGALT2, MZB1, CFAP74, LDB2, ACOT11, MYCBP2, HEATR4, ADAM18, HIBCH, NAGA, PSMB5, TRADD, FEZ2, PRLH, PLA2G2A, KLK15, PAFAH2, EYS, MDGA1, UNC93A, RIPOR1, CRIPT, YEATS4, MS4A15, RPL22L1, LRRC8E, PPP1R26, EARS2, GNB5, COPZ1, PLK2, EFCAB5, FAM78B, WDR74, SRRM1, QNG1, TSPAN13, BMF, SAR1B, MEF2A, COQ5, KRT25, PDE1C, LPIN1, KCNQ2, DAPK1, ZNF613, TAF12, SEMA3D, ASB9, ADGRL2, SLCO1B1, ARPP21, WDR77, C16orf96, CALML6, CREB5, KHK, PTPRR, MANBA, MALRD1, RPS4Y1, DEPDC7, ERCC1, COQ2, NKIRAS2, UNC13A, CALHM2, ARHGAP1, GPX6, NARS2, ANKRD28, LRG1, APCDD1, MPHOSPH6, C2CD2, KCTD1, CYRIA, COPE, C7, HEPHL1, KCNQ1, SORCS3, UPF3A, GNL3, LAMA2, ZNF232, CCNL2, MARS2, CFAP46, PGGHG, SLC8B1, NOS1, SNX24, PRPS1L1, GPS2, ADGRB3, SIRT5, SP2, DYNC2H1, KIF1A, NFKB2, PDCD1LG2, DDX25, FLT3, PRLHR, SSC5D, MYO3A, RPL3, PCDHA4, PHF8, KHDRBS2, P2RY11, NEK3, FHIT, ZNF326, CDC123, PAX8, ELAVL1, EVA1A, CAMP, ICAM2, MUC6, PTMS, BTG1, TP53, TBCA, TMEM176B, SLC41A1, ZNF346, TRIM6-TRIM34, CELF5, LY96, PAMR1, PLEKHS1, CACNA1S, MYLK, TMEM94, SNX18, FMNL1, PIAS4, MRS2, MARK1, ASPH, DNASE1L3, FAM53B, ZNF653, TP53BP1, NOSTRIN, RAB11B, LPIN2, RPS5, CYP4F8, MYO10, TMEM117, DAAM1, FAM181B, STMN3, TRDN, DCBLD1, PLBD1, CDIP1, NSD3, SLC41A3, PDCD5, SUPV3L1, APOLTP, TMPRSS9, RB1, VCP, SERPINB11, COLEC11, RPTOR, CSMD1, HOMER2, STK4, SMC4, CLEC6A, SLC9A3, RNF126, RIMS1, ZIC5, PAK2, SELL, RIMS4, RDH11, PGAP4, TMC7, ESD, CERS6, RSRC2, CLC, SLCO1C1, CYP46A1, LBP, TRPM7, KIF3C, MEI1, SLC15A5, MYLK4, HDAC9, DNAI3, HAUS4, ADGRG7, DLGAP2, LRRK2, PMM2, ARMC9, CAP1, NBPF19, MRC1, BORCS7, MTX2, OAT, PTPRA, SLC43A3, WDFY1, NCOA3, PPIC, USH2A, CMIP, CNTN1, COL23A1, NOL3, RALGAPA1, SPTA1
